Paper: PMC6984796 (part 9 of 16)
Source: Rummagene, which extracts columns of genes from supplementary tables. Genes are given as human symbols even where the study used another organism, and not in the table's order.

Column: Supplementary_Data2.xlsx-Hx_scr_LNCaP-Homo_sapiens_hg19__Gene; Supplementary_Data2.xlsx-Hx_scr_LNCaP-gene_name_Homo_sapiens_hg19__Gene; Supplementary_Data2.xlsx-Hx_scr_LNCaP-Gene_Cards
Caption: expressed between siMB and MB+ control cells under equivalent oxygen conditions (Tables I and **SI**)
Genes (2132): A2ML1, AAGAB, AAK1, AAMP, AARS1, ABAT, ABCA2, ABCA5, ABCA7, ABCC1, ABCC4, ABCF1, ABHD11, ABHD6, ABI1, ABL1, ABRAXAS2, ACAA1, ACACA, ACADSB, ACADVL, ACAT2, ACBD3, ACER3, ACIN1, ACLY, ACOT2, ACOT7, ACOT8, ACOX1, ACP1, ACP6, ACSL3, ACTG1, ACTMAP, ACTR1B, ACTR5, ADAM15, ADAMTS1, ADAR, ADCK2, ADGRG6, ADH5, ADPGK, ADRB2, AEN, AFF3, AGA, AGGF1, AGO4, AGRN, AHDC1, AHNAK, AIFM1, AIG1, AIP, AKAP10, AKAP12, AKAP17A, AKAP8L, AKAP9, AKIP1, ALCAM, ALDH18A1, ALDH1B1, ALDH3B2, ALG11, ALG2, ALKBH2, ALKBH3, ALKBH7, AMZ2, ANAPC1, ANGEL1, ANK3, ANKIB1, ANKLE2, ANKRD11, ANKRD13C, ANKRD17, ANKRD28, ANKRD37, ANKS1A, ANKZF1, ANLN, ANO10, ANP32B, ANXA11, ANXA7, AP1B1, AP1G1, AP1M2, AP2A2, AP3D1, AP3M1, AP5M1, APBB3, APEH, APIP, APMAP, APOBEC3B, APOL2, APOL3, APP, APRT, AR, ARAF, ARCN1, ARF1, ARFGAP2, ARFGAP3, ARFGEF3, ARHGAP11A, ARHGAP17, ARHGAP21, ARHGAP28, ARHGAP29, ARHGAP6, ARHGEF10, ARHGEF11, ARHGEF16, ARHGEF19, ARID1B, ARL6IP5, ARRDC1, ARSA, ARSB, ARSD, ARVCF, ASAH1, ASAP1, ASCC2, ASCC3, ASH1L, ASMTL, ASNS, ASNSD1, ASPM, ASPSCR1, ASXL1, ATAD2, ATAD3A, ATF4, ATF6, ATF6B, ATF7IP, ATG5, ATIC, ATL2, ATMIN, ATOSA, ATP11A, ATP1B1, ATP1B3, ATP23, ATP2C1, ATP2C2, ATP5F1A, ATP5IF1, ATP5ME, ATP5MG, ATP5MK, ATP5PB, ATP5PO, ATP6AP1, ATP6V0A1, ATP6V0D1, ATPAF1, ATR, ATRAID, ATRX, ATXN10, ATXN7, ATXN7L3, AUP1, AURKA, AURKB, AVL9, B4GALNT1, B4GALT4, BAG3, BAG4, BAG6, BAIAP3, BANP, BAZ1A, BAZ1B, BBS2, BBS4, BCAR1, BCL2L13, BCR, BCS1L, BDP1, BFAR, BHLHE40, BIRC6, BLTP1, BLVRA, BMPR2, BNIP1, BNIP3, BOD1L1, BPNT1, BRAT1, BRCA2, BRWD1, BTBD7, BTBD9, BTD, BTF3, BTN2A1, BTN3A1, BUB1, BUB1B, C11orf24, C11orf68, C12orf76, C17orf58, C18orf21, C1RL, C1orf116, C1orf174, C1orf35, C20orf96, C21orf58, C2orf76, C3orf18, C3orf38, C5orf22, CABIN1, CADM4, CALM3, CALR, CAMKK2, CAMSAP2, CAMTA1, CAND1, CAP1, CAPN1, CAPN10, CAPN13, CAPN2, CAPRIN1, CAPRIN2, CAPZA1, CAPZA2, CAPZB, CARD19, CARS2, CAST, CBR4, CBX3, CBX8, CC2D1A, CCAR1, CCDC125, CCDC137, CCDC14, CCDC159, CCDC18, CCDC186, CCDC57, CCDC66, CCDC71, CCDC78, CCDC88B, CCDC88C, CCDC90B, CCDC91, CCDC92, CCHCR1, CCNA2, CCND3, CCNG2, CCNL1, CCNL2, CCT2, CCT5, CCT6A, CCT8, CCZ1, CCZ1B, CD320, CD46, CD63, CD9, CDC42BPA, CDC42BPB, CDCP1, CDH1, CDH26, CDIPT, CDK1, CDK11B, CDK19, CDK4, CDK5RAP2, CDK5RAP3, CDK7, CDK9, CDKN1A, CDKN1B, CDT1, CEBPZ, CEMIP2, CENPF, CENPW, CEP164, CEP170B, CEP192, CEP295, CEP44, CEP55, CEP63, CEP70, CERS2, CERS4, CETN3, CFAP36, CFAP68, CFAP69, CFAP97, CGNL1, CGREF1, CHCHD10, CHCHD7, CHD1, CHD1L, CHD2, CHD4, CHD9, CHEK2, CHID1, CHORDC1, CHPF, CHPT1, CHRNA2, CHST14, CHTF18, CHUK, CIAO2B, CIART, CINP, CISD3, CKAP2, CKAP2L, CKAP4, CKAP5, CKB, CLCN3, CLGN, CLMN, CLNS1A, CLPTM1L, CLUH, CMC2, CMPK1, CMTR1, CMTR2, CNDP2, CNIH4, CNOT1, CNOT12, CNOT4, CNPPD1, CNST, COA7, COBL, COBLL1, COG3, COG4, COG5, COIL, COL6A1, COL6A2, COLEC12, COMMD10, COMT, COPRS, COPS2, COPS7A, COPZ1, COQ3, COQ4, COQ5, COX10, COX4I1, COX7A2, CPNE2, CPNE7, CPOX, CPSF1, CPSF6, CRAT, CRBN, CREB3L2, CREB3L4, CREBZF, CRELD1, CRELD2, CRLS1, CS, CSAG1, CSDE1, CSE1L, CSNK1G2, CSRNP2, CTAG2, CTC1, CTDP1, CTDSP2, CTNND1, CTR9, CTSA, CTSH, CTSL, CUEDC1, CUL1, CUL4A, CUL5, CXCL16, CYB561, CYB561A3, CYC1, CYP20A1, CYP39A1, CYTH2, CZIB, D2HGDH, DAG1, DALRD3, DAZAP1, DBI, DBN1, DBT, DCAF12, DCAF6, DCAF7, DCLRE1A, DCLRE1B, DCP2, DDRGK1, DDX1, DDX10, DDX17, DDX18, DDX19A, DDX21, DDX31, DDX41, DDX46, DDX50, DDX52, DEF8, DEGS1, DEK, DELE1, DENND1C, DENND5A, DGCR2, DGCR6L, DGCR8, DHCR24, DHCR7, DHRSX, DHTKD1, DHX16, DHX32, DHX33, DHX36, DHX37, DHX8, DIDO1, DIP2B, DIPK1A, DIS3, DISP1, DLAT, DLG1, DLST, DMAC1, DMAC2, DMXL2, DNAAF2, DNAJA3, DNAJC10, DNAJC11, DNAJC3, DNASE2B, DNMT1, DNPEP, DNTTIP2, DOCK7, DOP1B, DOT1L, DPAGT1, DPCD, DPH1, DPP7, DR1, DRC4, DSC2, DSCC1, DSP, DTL, DTX2, DTX3L, DUSP11, DUSP16, DUSP3, DYNC1LI1, DYNC2H1, DYNC2I1, DYNC2LI1, DZANK1, E2F3, E2F5, E4F1, EARS2, ECH1, ECHDC3, ECHS1, ECPAS, ECSIT, EDEM1, EDEM3, EDF1, EEA1, EEF1AKMT1, EEF1B2, EEF1D, EEPD1, EFNA1, EFS, EGFL7, EHBP1L1, EHMT1, EIF2AK1, EIF2AK3, EIF2AK4, EIF2B5, EIF2S1, EIF3A, EIF3D, EIF3F, EIF3I, EIF3K, EIF3L, EIF5B, ELAPOR2, ELAVL1, ELF1, EMG1, EML1, EML4, ENAH, ENDOD1, ENO3, ENPP4, ENTPD4, ENTPD6, ENTR1, EPC1, EPG5, EPHA7, EPHX1, EPN2, EPN3, EPPK1, EPRS1, ERBB2, ERBB3, ERBIN, ERCC1, ERCC3, ERCC5, ERI2, ERMP1, ESCO2, ESD, ESPL1, ETFDH, ETV1, EVC, EVI5, EWSR1, EXOSC10, EXOSC7, EXPH5, F2RL1, FAAP100, FAAP20, FAH, FAHD1, FAM114A2, FAM120AOS, FAM149A, FAM151B, FAM174A, FAM177B, FAM220A, FAM241A, FAM50A, FAM91A1, FANCF, FANCI, FARSB, FASN, FASTKD1, FASTKD4, FAT1, FBL, FBXL3, FBXL5, FBXO30, FBXO42, FBXO5, FCHO2, FGFRL1, FHIP2B, FKBP10, FKBP15, FLNA, FLNB, FN1, FNBP4, FNDC3A, FNDC3B, FOCAD, FOLH1, FOXA1, FOXJ3, FOXM1, FOXN2, FOXRED2, FRAS1, FRG1, FTH1, FTL, FXYD3, FYCO1, FYRD1, FYTTD1, FZD6, G3BP1, GAA, GAGE1, GAGE12H, GALE, GALNT1, GALNT11, GANC, GAPVD1, GART, GATD1, GBE1, GBF1, GCA, GCAT, GCC2, GCDH, GCN1, GCNT1, GDI1, GDPGP1, GEMIN4, GEMIN5, GET3, GFM2, GGA2, GGH, GHITM, GHR, GIPC1, GLB1, GLG1, GLMP, GLO1, GLRX5, GLUL, GLYR1, GM2A, GMEB2, GMPR, GMPS, GNA11, GNAI3, GNAS, GNB1, GNL3, GNPTAB, GOLGA1, GOLGA3, GOLGA4, GOLGA5, GOLGA7, GOLGA8A, GOLGB1, GOLM1, GON4L, GOT2, GPAM, GPANK1, GPATCH2, GPATCH2L, GPATCH4, GPATCH8, GPC4, GPD2, GPHN, GPN1, GPR108, GPR158, GPRIN2, GPX1, GRIN3A, GRSF1, GSK3B, GSKIP, GSPT1, GSR, GSTO1, GSTZ1, GTF2H3, GTF2IRD1, GTPBP10, GTSE1, GUF1, GUSB, H1-0, H2AZ1, H2BC12, H2BC21, H3-3B, HADH, HADHB, HAGH, HAGHL, HARBI1, HARS1, HAUS1, HCFC1, HCFC1R1, HDAC1, HDAC2, HDHD3, HDLBP, HEATR1, HEATR5B, HEBP2, HECTD1, HECTD4, HELQ, HELZ, HEMK2, HERC1, HERC2, HEXB, HGD, HGSNAT, HIBCH, HID1, HIGD1A, HIVEP1, HJURP, HLA-A, HLA-B, HLA-C, HLA-DQB1, HLA-F, HMCES, HMGA1, HMGXB3, HMGXB4, HNRNPF, HNRNPH3, HNRNPL, HNRNPU, HOMER2, HOXB13, HP1BP3, HPF1, HPRT1, HPS1, HPS3, HPS4, HSBP1, HSBP1L1, HSD17B10, HSD17B14, HSD17B4, HSP90AA1, HSP90B1, HSPA1B, HSPA1L, HSPA5, HSPA9, HSPD1, HSPH1, HTATSF1, HTT, IARS2, ICE1, ID3, IFITM2, IFT172, IFT74, IFT88, IGF2R, IL17RB, IL17RC, ILF2, ILF3, ILRUN, IMPACT, INO80, INPP5B, INPPL1, INSIG2, INTS1, INTS10, INTS11, INTS2, INTS5, IPO5, IPO9, IQCB1, IQGAP2, IRAK1, IREB2, IRF3, IRX3, ISG15, ISG20L2, ITCH, ITGB1, ITM2C, ITPR3, ITSN2, IVD, JAG2, JMJD1C, JUND, JUP, KANSL1, KANSL2, KAT2B, KCNJ11, KCNN2, KCTD18, KCTD20, KCTD3, KDM3B, KDM4A, KDM4B, KDM4C, KDM5A, KDM5C, KDM7A, KEAP1, KGD4, KIAA0586, KIAA1143, KIAA1217, KIAA1755, KICS2, KIF16B, KIF20A, KIF3C, KIF5B, KLHDC4, KLHDC9, KLHL18, KLHL27, KLK3, KLK4, KMT2C, KMT5B, KNL1, KPNA1, KPNA2, KRABD5, KRI1, KRR1, KRT8, KTN1, L2HGDH, L3MBTL2, LAD1, LAMA3, LAMA5, LAMB2, LAMC1, LAPTM4A, LAPTM4B, LARS1, LATS1, LBR, LCP1, LDAF1, LDHB, LETM1, LETMD1, LGALS8, LGMN, LHPP, LIFR, LIMCH1, LINS1, LIPA, LLGL1, LLGL2, LMAN1, LMBRD1, LMTK2, LONP1, LONP2, LONRF1, LONRF2, LPIN3, LRCH1, LRP1, LRP3, LRP8, LRRC56, LRRC8D, LRSAM1, LSG1, LSM2, LSM4, LSS, LTA4H, LTBP3, LTBP4, LYAR, LYPLAL1, LYRM4, LYSMD3, MACF1, MACROD1, MACROH2A1, MAEA, MAGEA3, MAGEA6, MAGED1, MAGEF1, MAGIX, MAMDC4, MAML1, MAML3, MAN1B1, MAN2B1, MANBA, MAOA, MAP1B, MAP1S, MAP4, MAP4K4, MAPK1IP1L, MAPRE2, MAPT, MARCHF2, MARCHF6, MARK3, MARVELD2, MAST2, MAT2A, MAVS, MBD4, MBIP, MBOAT7, MCAT, MCCC1, MCEE, MCM2, MCM3, MCM4, MCM7, MCM8, MCPH1, MCTS1, MCUR1, MDH2, MDN1, ME1, ME2, MEAF6, MECR, MED13, MED16, MED23, MED29, MED30, MED4, MELK, MESP1, METTL13, METTL21A, METTL22, METTL25B, METTL26, METTL3, METTL4, METTL8, MFHAS1, MFN1, MFSD1, MGA, MGAT1, MIA3, MICAL1, MIER1, MIMS2, MINDY1, MIPEP, MKI67, MKKS, MKNK1, MKNK2, MLH1, MLPH, MLST8, MLXIP, MMAB, MMADHC, MME, MMP15, MMS19, MMUT, MOCOS, MOCS2, MOGS, MORF4L1, MOV10, MPC2, MPHOSPH6, MPHOSPH8, MPHOSPH9, MPLKIP, MPP2, MPRIP, MRM3, MRNIP, MRPL10, MRPL16, MRPL18, MRPL23, MRPL28, MRPL32, MRPL35, MRPL37, MRPL39, MRPL47, MRPL52, MRPL9, MRPS21, MRPS30, MRPS31, MRPS9, MRS2, MSH3, MT-CYB, MT-ND2, MT-ND5, MTARC1, MTARC2, MTCH2, MTF2, MTFR1, MTHFD1, MTIF3, MTMR12, MTMR4, MTNAP1, MTRF1L, MTRR, MTSS2, MUS81, MYBBP1A, MYC, MYCBP2, MYEF2, MYG1, MYH14, MYH9, MYL6, MYLIP, MYLK, MYO10, MYO18A, MYO19, MYO1C, MYO5A, MYO5C, MYO6, MYO9B, MYSM1, MZT1, N4BP2, NAALADL2, NACC1, NADSYN1, NANS, NAP1L1, NAPEPLD, NARS1, NAT10, NAT14, NAXE, NBN, NBPF1, NBPF10, NBPF12, NBPF14, NBPF15, NBPF9, NBR1, NCAM2, NCAPD2, NCAPG, NCAPH2, NCBP1, NCK1, NCKAP1, NCOA2, NCOA6, NCOR1, NCOR2, NCSTN, NDC80, NDRG1, NDUFA10, NDUFA6, NDUFAF1, NDUFB5, NDUFS4, NEDD4L, NEK2, NEK4, NEK6, NEK9, NEMF, NETO1, NEU3, NF1, NFIC, NFKBIL1, NHSL3, NINJ1, NIPA2, NIPBL, NIPSNAP2, NIPSNAP3A, NISCH, NKAPD1, NKX3-1, NLE1, NLRX1, NME3, NOB1, NOC2L, NOC3L, NOL10, NOLC1, NOM1, NONO, NOP53, NOTCH2, NOTCH3, NPAT, NPC1, NPDC1, NPHP3, NPLOC4, NPM1, NPRL3, NQO2, NR1D2, NRBF2, NRBP2, NRDC, NRP1, NSD1, NSDHL, NSFL1C, NSMAF, NSUN2, NSUN4, NT5C3B, NTAQ1, NUCB1, NUCB2, NUCKS1, NUCLEOLIN, NUDCD1, NUDCD3, NUDT12, NUDT8, NUFIP2, NUMB, NUP133, NUP153, NUP155, NUP160, NUP205, NUP210, NUP50, NUP54, NUP58, NUP93, NUP98, NUSAP1, NVL, ODF2, OLA1, OLFM2, OPA1, OPLAH, OPN3, ORC4, OSBP, OSBPL5, OSBPL8, OSCP1, OTUB1, OXA1L, OXNAD1, P3H4, P4HB, P4HTM, PABPC1, PAICS, PAK2, PAN2, PAPOLA, PARK7, PARL, PARP10, PARP9, PARVB, PATJ, PBK, PBXIP1, PCM1, PCMT1, PCNT, PCNX2, PCNX3, PCNX4, PDCD11, PDCD4, PDCD6IP, PDE12, PDE8A, PDHX, PDIA3, PDIA4, PDIA6, PDLIM5, PDS5B, PDSS2, PDZD8, PEMT, PEPD, PER1, PER3, PEX16, PEX2, PEX26, PFAS, PFDN1, PFKFB4, PFKP, PGAP6, PGD, PGLS, PGM1, PGM3, PHC1, PHF1, PHGDH, PHIP, PHKA1, PHKB, PHPT1, PI4KA, PI4KB, PIAS1, PIEZO1, PIGG, PIGN, PIGO, PIGT, PIH1D1, PIK3C2A, PIK3C3, PIK3CB, PIK3IP1, PIK3R1, PIK3R3, PIK3R4, PIKFYVE, PIM3, PITRM1, PJA1, PJA2, PKD1, PKM, PLAA, PLCB4, PLCG1, PLEC, PLEKHA6, PLEKHG2, PLEKHH1, PLIN3, PLPP2, PLS3, PLXNB2, PLXNB3, PMS2, PNISR, PNN, PNP, PNPLA4, PNPLA6, PNPLA7, POLB, POLDIP2, POLDIP3, POLE4, POLI, POLR1A, POLR1E, POLR2A, POLR2E, POLR2J, POLR3A, POLR3D, POLR3G, POM121, POM121C, POMGNT1, POMP, POMT1, POP1, POP7, POR, PPA2, PPFIBP1, PPFIBP2, PPHLN1, PPIA, PPIE, PPM1G, PPP1CC, PPP1R26, PPP2R2A, PPP2R2D, PPP2R5C, PPP3CA, PPP4R3B, PPP6R2, PPRC1, PRAME, PRCP, PRDM10, PRDX3, PRDX5, PRDX6, PREP, PRIM1, PRIM2, PRIMPOL, PRKAB1, PRKACB, PRKAG2, PRKAR1A, PRKAR2A, PRKCA, PRKDC, PRMT2IP, PRMT3, PROM2, PRP4K, PRPSAP2, PRRC2A, PRRC2B, PRRC2C, PRUNE2, PSAP, PSEN1, PSMA4, PSMB3, PSMB5, PSMB6, PSMB7, PSMC3, PSMC4, PSMC6, PSMD3, PSME2, PSMF1, PSMG1, PSPC1, PSPH, PSRC1, PTCD3, PTEN, PTER, PTGES2, PTGFRN, PTGR3, PTK2B, PTK7, PTMA, PTMS, PTPA, PTPN12, PTPN3, PTPRF, PTPRJ, PTPRM, PTPRR, PTPRS, PTTG1IP, PUM1, PXDN, PXN, PYCR3, PYGB, PYGO2, QSER1, QSOX1, R3HCC1, R3HCC1L, R3HDM2, RAB11FIP3, RAB3GAP1, RABEP2, RABGGTA, RABL6, RACGAP1, RACK1, RAD18, RALA, RALY, RANBP6, RAPGEF2, RAPGEF3, RARS1, RASEF, RB1CC1, RBBP6, RBL2, RBM10, RBM12B, RBM25, RBM3, RBM47, RBM6, RBMX, RCAN3, RCBTB1, RCL1, REEP3, REEP5, REPS1, RESF1, RETREG1, RETSAT, REXO1, RFX7, RFXANK, RHBDF1, RHOC, RHOD, RHOT1, RHOT2, RIC8A, RIF1, RINT1, RIPOR2, RIT1, RMI1, RNF114, RNF121, RNF149, RNF213, RNF34, RNF40, RNH1, RNPEPL1, ROCK2, RPA2, RPF1, RPL10, RPL10A, RPL12, RPL13, RPL13A, RPL14, RPL18, RPL19, RPL22, RPL35, RPL37, RPL38, RPL4, RPL5, RPL6, RPL8, RPL9, RPLP0, RPLP2, RPN2, RPRD1B, RPS12, RPS15A, RPS17, RPS19, RPS24, RPS27L, RPS29, RPS3A, RPS6, RPS6KA1, RPS6KL1, RPS7, RPS8, RPSA, RRBP1, RRM2, RRP1, RRP12, RRP7A, RSAD1, RSL1D1, RSU1, RTF2, RTN3, RUVBL2, SACK1D, SACK1H, SACM1L, SAFB2, SAMD11, SAMHD1, SAMM50, SAXO6, SBDS, SBF2, SBNO1, SBNO2, SCAF11, SCAMP1, SCARB1, SCFD2, SCLT1, SCRIB, SCRN2, SCYL1, SCYL2, SDC1, SDCCAG8, SDF2L1, SDHA, SDHAF4, SDHC, SDR39U1, SEC14L1, SEC16A, SEC23A, SEC23IP, SEC24C, SEC24D, SEC63, SEH1L, SEL1L3, SELENOM, SELENON, SELENOO, SEMA3C, SEMA3F, SEMA4B, SENP2, SENP7, SEPTIN11, SEPTIN9, SERBP1, SERINC2, SERINC3, SERINC5, SERPINB6, SETD9, SETDB2, SETX, SEZ6L2, SF3B1, SFPQ, SGPL1, SGSM2, SH2B2, SH3BP4, SH3TC1, SHISA4, SHMT1, SHQ1, SHROOM3, SIGIRR, SIM2, SIRT1, SKA1, SKIC2, SKIC3, SKIL, SLAIN1, SLC10A3, SLC10A7, SLC12A2, SLC12A8, SLC16A1, SLC17A5, SLC19A1, SLC20A2, SLC22A3, SLC25A1, SLC25A20, SLC25A22, SLC25A23, SLC25A27, SLC25A3, SLC25A38, SLC25A45, SLC25A5, SLC25A6, SLC26A11, SLC26A2, SLC29A3, SLC2A4RG, SLC30A9, SLC33A1, SLC35B2, SLC35D4, SLC35E2B, SLC37A1, SLC37A3, SLC37A4, SLC38A10, SLC38A2, SLC38A6, SLC38A9, SLC39A10, SLC39A11, SLC39A13, SLC39A6, SLC39A7, SLC39A8, SLC3A2, SLC41A3, SLC44A2, SLC44A4, SLC4A3, SLC4A4, SLC4A7, SLC5A6, SLC67A1, SLC9A2, SLC9D1, SLIRP, SLU7, SMAD5, SMARCA5, SMARCD1, SMC5, SMC6, SMCR8, SMIM29, SMNDC1, SMPD2, SMYD2, SNAP23, SNAPC2, SNAPC4, SND1, SNN, SNRNP48, SNU13, SNX17, SNX19, SNX25, SNX6, SOAT1, SOCS7, SOD1, SOD2, SON, SORBS1, SORD, SORL1, SOWAHB, SP110, SP3, SPAG1, SPATA20, SPATS2, SPATS2L, SPC24, SPCS1, SPDEF, SPDL1, SPG7, SPICE1, SPINT2, SPON2, SPOUT1, SRA1, SRD5A1, SREBF1, SREBF2, SRGAP2, SRM, SRP14, SRPK2, SRPRA, SRRD, SRRM2, SRRT, SRSF11, SRSF4, SRSF7, SRSF9, SSB, SSBP4, SSR1, SSX2IP, ST3GAL4, STAG2, STAP2, STARD3, STAU2, STEAP2, STIP1, STK36, STK38, STMP1, STN1, STOML2, STRN3, STT3A, STX8, STXBP2, SUGT1, SUMF2, SUN1, SUOX, SUPT16H, SUPT20H, SURF2, SURF6, SUZ12, SWAP70, SYAP1, SYCE3, SYNE2, SYNE4, SYTL2, TACC1, TACC2, TACC3, TAF1B, TAF1C, TAF2, TAF7, TALDO1, TANC1, TANGO6, TAOK3, TAPBP, TARS1, TASOR2, TATDN1, TBC1D1, TBC1D17, TBC1D25, TBC1D30, TBC1D9B, TBCC, TBCD, TBCK, TBL1XR1, TBL3, TC2N, TCEA2, TCF19, TCIRG1, TCTN3, TDG, TEAD2, TEX2, TFAM, TFG, TFRC, TGOLN2, TGS1, THAP7, THNSL1, THOC1, THOC2, THOC3, THRAP3, TIGD2, TIMELESS, TIMM22, TIMM23, TIMMDC1, TIPIN, TJP1, TJP2, TKT, TLN1, TM7SF2, TM9SF2, TM9SF3, TMC4, TMED5, TMED9, TMEM106C, TMEM116, TMEM120A, TMEM120B, TMEM126A, TMEM131, TMEM132A, TMEM134, TMEM161A, TMEM175, TMEM177, TMEM182, TMEM183A, TMEM184A, TMEM185B, TMEM187, TMEM209, TMEM245, TMEM259, TMEM39A, TMEM52, TMEM63A, TMEM65, TMEM67, TMEM70, TMEM81, TMEM87A, TMEM97, TMOD3, TMPO, TMPRSS2, TMT1A, TNFRSF10A, TNFRSF10B, TNFRSF10D, TNFRSF19, TNFRSF21, TNIP1, TNIP2, TNK1, TNKS2, TNNT2, TNRC18, TOMM40, TOMM7, TOMM70, TOP1MT, TOP2A, TOP3B, TOPBP1, TOR1AIP1, TOR2A, TP53, TP53BP1, TP53BP2, TP53RK, TPD52, TPI1, TPM3, TPMT, TPR, TPX2, TRABD, TRAFD1, TRAPPC10, TRAPPC8, TRDMT1, TRIM24, TRIM25, TRIM28, TRIM33, TRIM36, TRIM38, TRIM47, TRIO, TRMT10C, TRMT13, TRNT1, TRPM4, TRPV6, TRUB1, TSC1, TSC22D1, TSC22D3, TSEN15, TSEN54, TSKU, TSLIG3B, TSPO, TSPYL4, TSSC4, TTC12, TTC17, TTC21B, TTC3, TTC38, TTC5, TTLL12, TUBA1A, TUBB4B, TUBD1, TUBE1, TUBG1, TUBGCP6, TULP3, TVP23B, TXLNG, TXNDC11, TXNRD2, TYMP, TYW1, TYW3, U2SURP, UAP1L1, UBA6, UBAP2, UBAP2L, UBC, UBE2H, UBE2J1, UBE2O, UBE2Q1, UBE2Q2, UBIAD1, UBP1, UBQLN4, UBR1, UBR2, UBR4, UBTD2, UBXN2A, UBXN4, UCK1, UFSP2, UGGT1, UGT2B15, ULK2, UMPS, UPF3A, UPRT, UQCRB, UQCRC1, URB1, URI1, USE1, USO1, USP10, USP16, USP18, USP28, USP32, USP34, USP36, USP47, USP5, USP9X, USP9Y, UTP11, UTP20, UTP23, UTP25, UTP6, UTRN, VANGL1, VARS1, VARS2, VBP1, VCF1, VCP, VDR, VEGFA, VEZT, VGLL4, VIPAS39, VPS11, VPS13A, VPS13B, VPS13C, VPS13D, VPS26A, VPS37C, VPS41, VPS52, VPS72, VPS8, VRK2, VRK3, VSIG10L, VTA1, VWA8, WAPL, WASF2, WASHC4, WBP1L, WDR1, WDR13, WDR18, WDR19, WDR3, WDR33, WDR35, WDR36, WDR44, WDR46, WDR54, WDR55, WDR62, WDR73, WDR91, WDSUB1, WFS1, WIZ, WNK1, WRNIP1, WSB1, WWC1, WWP1, XIAP, XPO5, XPO6, YEATS2, YIPF1, YTHDC2, YTHDF2, YTHDF3, YWHAG, ZBED11, ZBTB21, ZBTB35, ZC3H12A, ZC3H13, ZC3H15, ZC3H3, ZDHHC12, ZDHHC13, ZDHHC16, ZER1, ZFP62, ZFR, ZFYVE16, ZFYVE19, ZFYVE26, ZGPAT, ZHX3, ZMPSTE24, ZMYM1, ZMYND8, ZNF100, ZNF133, ZNF138, ZNF142, ZNF143, ZNF160, ZNF195, ZNF207, ZNF211, ZNF239, ZNF24, ZNF266, ZNF28, ZNF317, ZNF318, ZNF335, ZNF41, ZNF418, ZNF430, ZNF441, ZNF470, ZNF480, ZNF519, ZNF561, ZNF570, ZNF586, ZNF598, ZNF610, ZNF614, ZNF623, ZNF646, ZNF672, ZNF675, ZNF682, ZNF692, ZNF708, ZNF714, ZNF717, ZNF768, ZNF800, ZNF814, ZNF83, ZNF839, ZNF91, ZNF92, ZNFX1, ZNG1B, ZNG1E, ZP3, ZRANB2, ZSCAN18, ZSCAN2, ZSCAN29, ZSCAN31, ZSWIM1, ZWINT, ZYX
